Paper: PMC12451422
Source: Rummagene, which extracts columns of genes from supplementary tables. Genes are given as human symbols even where the study used another organism, and not in the table's order.

Column: CHEM-31-e02251-s002.pdf-14-Unnamed_0
Genes (5): C12orf57 C2 CD82 POLR3F POLR3G

Column: CHEM-31-e02251-s002.pdf-14-Unnamed_2
Genes (7): C2 C3 C4A C9 CD82 CKLF POLR3G

Column: CHEM-31-e02251-s002.pdf-22-Unnamed_0
Genes (6): C2 C3 C5 C6 PLAC8 SUPT20H

Column: CHEM-31-e02251-s002.pdf-22-Unnamed_1
Genes (8): C12orf57 C2 C3 C4A C5 C6 PLAC8 SUPT20H

Column: CHEM-31-e02251-s002.pdf-22-Unnamed_2
Genes (6): C3 C4A C7 C9 PLAC8 SUPT20H

Column: CHEM-31-e02251-s002.pdf-23-Atom_1
Genes (5): C12orf57 C2 C4A C7 C9

Column: CHEM-31-e02251-s002.pdf-23-Atom_2
Genes (6): C2 C4A C6 C7 PLAC8 SUPT20H

Column: CHEM-31-e02251-s002.pdf-24-C
Genes (8): C12orf57 C2 C3 C4A C5 C6 C7 C9

Column: CHEM-31-e02251-s002.pdf-24-D
Genes (7): C12orf57 C2 C3 C4A C5 C6 SUPT20H

Column: CHEM-31-e02251-s002.pdf-24-A_1
Genes (5): C12orf57 C2 C3 C4A C5

Column: CHEM-31-e02251-s002.pdf-24-C_1
Genes (5): C12orf57 C2 C3 C5 C7

Column: CHEM-31-e02251-s002.pdf-24-D_1
Genes (6): C2 C3 C6 C7 PLAC8 SUPT20H
